Paper: PMC6098117
Source: Rummagene, which extracts columns of genes from supplementary tables. Genes are given as human symbols even where the study used another organism, and not in the table's order.

Column: 41467_2018_5608_MOESM6_ESM.xlsx-baseline_CD3pos-Supplementary_Data_3_-Differentially_expressed_genes_in_food_allergy
Caption: cases and non-atopic controls. In activated T cells, we detected substantial differential expression at 1**4**  Supplementary Data 3
Genes (1274): FAAP100, SACK1H, PWWP2A, ANKEF1, PACS1, ZEB2, ZNF12, ZNF830, SEPTIN7, ZBED2, R3HDM4, SENP7, SBNO2, ZNF699, FGFR1OP2, ZNF700, RBM39, NECTIN3, ZNF227, MLYCD, ZNF426, WDPCP, RUFY2, ZCCHC8, MCAM, ZNF793, PIBF1, MSL2, SMAD9, WNT7A, ZMAT1, REEP2, SHARPIN, HSPA4L, ZFP30, USP26, FBXO2, DNAAF1, CATSPERT, TRAPPC2, ATG9A, ATP13A2, SNN, LLGL2, PHF20, HECTD3, HMGB1, ZNF273, WDR45, TRPM6, SCOC, EIF2S2, HOMER3, NEU4, SHISA5, GRN, CHID1, ZNF14, ARID4B, MAP2K3, SELENOW, ZNF43, ZNF566, SMARCA2, BUD13, PLEKHG4, DENND1A, FASTKD4, SLAMF6, PTPN7, ARHGAP26, TRIM37, ZNF616, TENT5C, SLC30A1, ZNF230, PIP5K1C, SLC75A1, SYPL1, SCAP, SENP6, ITPKC, ADCK2, SIPA1L3, FBXO31, ARHGAP22, HSP90B1, PSMB4, CD6, SARS2, HNRNPC, EPN2, PCF11, ZNF619, RCBTB2, GPR35, PPP1R21, PPP1R2, RBMX2, ZDHHC18, ZSCAN18, SEMA4B, ICE2, CEP135, CDC42BPB, ICAM2, ECHS1, SLAIN1, ACADL, SLC66A1, ADGRG1, ARHGAP9, GCNT4, ZNF28, DNAJC27, ZNF235, ZNF22, CTNNA1, TSKU, ELOVL5, CDCP1, LIME1, NEBL, TRA2A, PLOD3, NAP1L5, PLAT, VAT1, ZNF33A, POLRMT, KIAA0513, ZFP62, SPG21, MYLK3, ZNF789, NAPEPLD, ZNF724, AHI1, SAMHD1, ZNF140, RBL1, ANXA2R, HSPB1, C11orf24, ATP6V0B, CLCN7, TMEM129, CPM, MSS51, ODF2, MAP2K5, ZNF480, ZNF320, PPT1, ADAMTSL3, HSPD1, HCFC1R1, RNF113A, CEP63, SCRIB, ZNF587, MED16, ATN1, YTHDC1, HSF1, TRAK1, NPAS3, SRCAP, SLC12A1, RERE, ZNF417, PTK7, TNIP3, CLDND1, SLC29A4, C2CD5, BID, ASTE1, VHL, MLPH, FAR1, TMEM147, TMEM134, SMPD1, MGAT4B, SPTAN1, CCDC81, ACTR6, ZNF665, CUL7, PARP4, ANAPC10, ZNF324, PPM1J, PMF1, ZNF18, ZNF222, ARPC5L, FHIP2B, PPP1R9B, MBD6, ARHGAP28, CPAP, BCR, CFAP54, ZNF136, ACTN4, EDRF1, ZNF121, ARHGAP12, ZCCHC24, SMC5, TPR, CAMK2G, MTMR10, MAP2K4, DEGS1, RSRP1, ALG6, ZNF841, ALAS1, USP11, SGPL1, BICRA, ZNF570, ZNF135, ARMC2, TRMT1, PKN1, ZBTB35, TF, TPP1, STK33, ARL6IP6, ZBTB8B, ZNF358, TCAF1, IPCEF1, NPAS2, ZNF544, DUSP2, CYP2U1, PDE4B, AKAP13, ME3, LZTS2, ZFP36L1, TMEM86A, GIT1, TMEM219, HAMP, GCN1, RAB11FIP5, NDUFB11, ZNF280D, ANXA11, PKN2, ZNF506, DDX46, ZNF90, USP24, MAD2L1BP, EDEM2, ACTR2, CEP290, APRT, GPCPD1, CTSF, RUNX3, PCNX3, KRI1, SLC35A4, RAI1, SIGLEC11, SLC16A4, MT1X, ZER1, PHF20L1, PCED1B, CCL28, ZNF347, ECE1, SRGN, DLGAP4, SLC36A2, KCNJ6, PACS2, CSRNP1, TMEM25, ZNF420, ZNF823, ZNF557, WDR75, SRSF4, OXSR1, ZNF92, MFNG, ZNF226, ZNF212, CARD8, COLGALT1, SHKBP1, CIITA, SLC23A2, ANP32A, FAM3A, KIAA1328, FRK, PIGT, RNF145, ENTPD1, DPP4, MMD, ACVR1, WDR83OS, ZNF626, LRP10, TAF1, ZNF875, ATG2A, DHX34, LRCH3, LRRC8A, ADAM32, WHAMM, GALE, ETNK1, SUPT5H, HNRNPA2B1, SNX10, POU5F2, LMNB1, ZNF567, ZNF773, B3GAT1, MXD4, ZBTB40, ABCA13, TAGAP, SBSPON, ZNF713, SBF1, ZNF525, FBXO5, MAF1, CD82, ZNF93, DEDD, HS1BP3, TRIP11, PCSK2, ZFAND6, JCAD, ZNF585B, NIN, RASL11A, RGPD2, LAT, KRABD3, ZNF446, ALDH9A1, LRBA, TRIM68, ZNF816, ACKR4, ARID2, ZNG1F, NLGN2, FSIP2, AP3D1, MYOM1, ZNF652, GAA, OPLAH, KDM5C, LTBP4, ZNF404, TIMD4, PRCC, ZNF256, ZNF471, GTF2F2, NNAT, PCIF1, NBPF12, ESCO1, NCDN, WDR44, CDV3, IFNGR2, KATNB1, MOCS1, HOXB2, TLN1, UBALD1, CDIPT, STON2, TMEM126B, DNLZ, PLEK2, CES3, MIOS, ZNF813, ZNF257, DHX37, NFATC3, XDH, IYD, CCDC57, CBLB, G2E3, SMARCA1, VSIR, RPS6KA1, TTC38, TMEM154, SELENON, TIGD5, MIDEAS, CCNT2, ZNF790, POLD3, TNFRSF1A, KLHL9, TGFBR1, ZBED8L, ESRP2, MCM3AP, SEC14L2, NXF1, HTT, HDAC1, SGK3, SLA, NQO1, MSH6, ABCA3, STAT5A, MBD4, XPNPEP3, ZNF708, SLC6A20, ZCWPW1, ASF1A, TERF1, WFDC11, ABI1, UBXN11, ZBTB17, DPH5, MPST, CCDC112, CFAP107, SUSD6, ZNF160, PPP1R8, BCKDHB, TMPO, SLC18A1, TARS2, CEP20, HCFC1, WDTC1, ARPC5, TTYH3, CEP78, PRRT2, LHFPL5, GPSM1, RHBDF2, SLC46A3, TTF1, CARNS1, HTRA4, TRIM59, TBX4, ZNF585A, MOV10, GRAMD1A, NECTIN1, FSBP, ARMC8, CD3G, CCR3, STXBP1, ZRANB2, CEP152, EIF3A, PRPF38B, ZNF592, TMEM184A, FXR1, PTK2B, UQCRC1, ZNF675, PLCXD3, HACL2, INTS1, ZFP82, MEF2D, HP1BP3, PPM1N, RBM43, DENND10, LRIG2, ZNF681, MDM4, SCAI, MAN2B1, HIVEP3, ZNF385A, PEX10, PTEN, UBR4, ZNF614, CD81, AKT2, CDADC1, REPS1, ZNF726, CDKN2AIP, ZSCAN12, BRD4, NAGLU, SDF4, CENPC, LHFPL2, ZNF529, ABCC1, DOT1L, FAM89B, STX10, ZNF671, SDR39U1, TMEM127, GSPT2, TSC22D4, TYSND1, WDR91, PEMT, MAP3K11, TRMT10B, ZNF397, RTN4, MED12, IL24, ZBTB16, PLEKHM3, SMG6, PTPN23, SFXN3, FADS3, SRP9, RABGGTA, TBL3, SLC35G2, KBTBD7, FASLG, BCKDK, BTBD19, GALNT10, ARFIP2, POU2AF1, SLC2A5, PI4K2A, SRD5A3, NOMO1, QSOX1, PMS1, TMSB4Y, SPATA2L, SOS1, TAF15, MIER2, ZNF274, RAB11FIP2, SLC39A13, RBM12B, POLR3E, GIT2, ZNF142, CXCL16, ARMC9, C8orf58, ZNF559, GPR83, ZNF416, SOX8, BRCC3, ZNF254, COQ8A, ARMH1, SPATA31G1, PRRT1, TATDN3, TOLLIP, PIP4P2, MAPK14, C4BPA, KCTD5, ZNF682, RESF1, PCNX4, TMBIM1, CLN3, KCNE4, GOLGA8S, ZMYND11, TRAM2, NASP, OGG1, HNRNPR, PTMA, ZNF345, PRKX, TWF1, RUSF1, NEDD4, ANK1, GGA3, CUX2, COLGALT2, CD7, ALDH1L1, RNF125, EXOC8, MOB2, CALN1, RNF138, TSTD1, POLR2A, TRA2B, ZNF441, PIP4K2C, ZNF233, GADD45B, MLLT3, UBA5, GLYR1, ZNF678, PGP, CDIP1, DRAM1, ELOB, NOTCH1, ZNF721, ZNF17, TKTL1, TMEM161A, ZNF674, STAU2, PTPN14, PREX1, TNS3, SCARB2, UNC13D, AGAP3, TUBE1, DEK, MTO1, MIPOL1, BMPR2, COPE, KTN1, PRF1, TM9SF4, CRIP1, NHSL3, CBFB, AGFG2, XRCC2, UROD, RSF1, KCTD18, ATP9B, HTATSF1, ZNF850, FAM228B, PLCB4, ARHGEF11, ZNF285, ITPR2, ITGA3, NFYB, TAF9B, AAMP, ABCC9, HSP90AA1, SERHL2, MPHOSPH9, PIM3, VMA21, SOAT2, BRSK2, ANKRD6, ADGRL1, CHPF2, MPV17, ABCA2, IGSF9B, CAMTA2, CLNK, PYROXD2, KCTD16, POLI, DDX49, ZNF569, ZNF182, C9orf72, ZBTB14, CNTRL, THG1L, FGD5, ZNF607, COX6B2, MLXIP, MYO18A, RBSN, FAM174C, ZNF493, CEBPZOS, NUP50, ZBTB3, TNK2, CIC, ANKS1A, ASTN2, IGF1R, TMEM182, FAM131A, TRAF1, CASKIN2, PSIP1, ZNF577, TIGD7, PLCD4, GAS2L1, AKR1B15, LAMB3, R3HCC1L, SLC26A1, OR10AD1, ZNF197, MOGS, ZFP41, PROC, ARNT, SNX17, RFNG, CYTH4, GTF3C1, EPC1, SPAG16, PRKAA2, EHBP1L1, RNF123, SHB, SLC24A1, ZNF431, ATF7IP2, ZNF253, ELMO1, RIMKLB, MED24, SMC6, ZFP14, ADGRG2, ZNF329, RNH1, NAPSA, ZFAND4, TTYH2, TIE1, RARG, SCAND1, AGO2, STMN1, RFFL, GNS, TRAPPC13, HEATR5A, EIF4A2, KLF9, TMF1, RAB21, ZNF667, SGSH, RAD50, TRIM8, C12orf57, IP6K1, TADA3, FXN, ZNF583, ZNF550, MBD2, MMP24, PPID, SLBP, SLC45A4, ARPC1A, B4GALT3, RHEB, USP6, TMEM63A, TESMIN, C4orf36, ZNF75A, BBS10, CPLX4, BORCS5, OMA1, ALDH7A1, ZNF419, CD320, FBXL16, TMEM50B, NACC1, LDLRAD4, PPAN-P2RY11, APBB1, COMMD1, GFRA2, HNRNPD, PLD3, SLC29A3, ARMCX3, ITGA5, HIPK2, SPNS1, ULK1, BMP1, MMP11, CFAP92, PRKAA1, ZNF578, KIF3A, ITPRIPL2, ZNF180, ITGAX, ZBED5, FABP3, FUZ, SMC3, MLLT1, CAPZA1, LIN28A, ZNF530, ZNF829, MYH10, KDM6B, ATP2A2, EPRS1, PELP1, PHKB, CARD11, UBR7, ZSCAN30, MTDH, ZNF101, GNB2, OGFRL1, KATNBL1, SASH1, THRA, TSC2, PTPRE, ENTPD6, RFWD3, TEN1, ZNF84, DENND11, GPR108, HDAC5, NCLN, PMEPA1, MAN1B1, RANBP6, TNFAIP1, LY6E, PDE7A, SLC60A2, ALG3, ZNF430, PHLDB3, LYPD3, BSG, PHF14, NEDD9, YWHAZ, SUPT20H, LRFN3, INTS5, NUP188, DPH2, TSNAX, ZNF669, TUBB6, XKR9, GLCCI1, TMEM94, P2RX7, SLC35H1, PDE3B, ZNF461, OSBPL3, CCDC18, ZNF132, SEC61A1, ZNF766, ARHGEF5, BMP2K, FBRSL1, ANO7, ZNF432, TIPE2, SV2B, FOXP4, SLC38A12, KRABD4, PKM, KMT2D, SIDT2, IL21R, DYRK1A, SIRT2, HNRNPH3, ZNF606, NFATC1, ELAPOR1, ZNF638, DCP2, VAC14, ABT1, TAOK3, ADCK5, ADH4, TMUB2, CD52, ZNF677, ZNF738, ZNF470, ZNF527, SLF1, UNC119, ZNF736, RCN2, HCLS1, TECPR2, KAT2B, ZDHHC8, SSBP2, RNF20, PSAP, TMEM200B, SANBR, PLCXD2, ZNF595, MLF2, C8orf82, PPP1R12A, DPH6, VAMP3, ZNF568, ASPHD1, SLC35B2, LARP7, HCST, RIPOR1, RCE1, ZKSCAN4, PRKACB, SNX33, HNRNPUL2, C1QTNF3, MUC4, ZNF134, TPH2, WHRN, ZNF414, DVL3, CD226, CALCOCO1, BMERB1, SYVN1, ZMYM1, SHC4, CRYBG2, ZNF138, MAPK3, TMEM150A, UBTD1, ZNF549, SLC16A7, HES2, SALL2, GRAP2, FCMR, CCDC122, RPTOR, TARS3, TBC1D13, ZNF211, PRSS23, SYNE1, BABAM2, LEO1, ZCCHC14, ZNF814, ZNF528, MANBA, ZNF649, ZNF350, SAMD4B, CD72, FIP1L1, PPM1B, GALNT2, ZNF449, ACTR10, FLNA, ZNF776, APOD, SRSF11, BAZ2A, PPIG, STK3, PNISR, HIP1R, ZIK1, KDM2A, TES, ZNF260, ZNF91, RASGRF2, ZFPM1, SLC25A22, SNTB1, ZNF845, METTL26, TM9SF2, CCDC59, SREBF2, AP5B1, RGCC, WDR6, GLS2, DENND6A, PSD, ZNF548, PAOX, TRIB2, ZNF701, GLMP, DCHS1, ZFP28, LSR, ZNF383, H2AZ2, NR1H2, SH3BGRL3, CBX1, CENPV, WDR76, RPAP2, NIPAL1, ADI1, DHRS12, CHEK2, NBPF15, DHRSX, RAD23A, PPP4C, ZNF367, SUCO, TMEM170B, ASXL2, ARMCX4, ZSCAN26, BCL11B, FUNDC1, GDF10, PABIR2, TAF7, HYAL2, SASH3, MYC, MAP1S, TMEM216, ZNF551, RETREG1, DOK4, PRR29, MFSD12, ARAF, JAKMIP2, TRIM24, PLCE1, MROH1, RABAC1, LRP1, UGP2, RPS19, INTU, P2RX4, NADK2, ANP32B, FNTA, RFX2, RBM19, SARM1, ZNF808, PLIN3, HNRNPH2, RNF121, ZC3H6, EDN1, KYAT3, PCED1A, ZNF486, ZNF613, C2CD2, NFIA, THEMIS, MATR3, STAT3, GABPB2, RAB30, KCNC4, RABGGTB, C1orf162, ZNF615, ZC3H3, B3GAT3, PRDM2, FYN, IMP4, MAST4, SLC27A4, HMGB2, KCNA6, UBE2F, ARIH2, GSR, COL6A2, TMEM239, TMEM184B, DVL2, MEN1, RHOB, PTOV1, PPM1F, TBC1D8B, TEX264, CD9, KLHDC7A, TFPI, ZNF687, LPAR6, LFNG, PLEKHF1, MAPKAPK2, POMGNT2, MYO1D, ZBTB42, DPH1, VPS9D1, EXOC2, EIF5B, PDLIM3, KRABD5, MOAP1, RAB37, PELI3, HSD11B1, BRCA1, PITPNM2, GNG4, TRAPPC3L, ZNF44, TESPA1, WDR13, STIMATE, JMJD8, ADD3, PLEC, KDM1B, ZKSCAN3, NFE2L2, TICAM1, GNAQ, TM7SF2, EXTL3, CAMK2D, PYGB, ZNF304, CLCC1, MBNL1, TBC1D17, ZNF571, YIPF2, MYCBP, SMYD5, REXO2, SCLT1, C19orf12, SRRM2, DNAJC21, MVP, KANSL1L, RCHY1, PLEKHO1, GHDC, ZACN, NPM1, ZNF737, NEMF, EIF4EBP2, TAF1D, ZNF382, TTC9, ZNF747, PTP4A2, DHRS13, EDC4, NIBAN1, COMT, IGFLR1, SIN3B, GTF2IRD2, SLC12A4, DNAJC18, CYP46A1, ZNF765, BRD7, MTUS1, ZXDC, RIC8A, SPEN, WSB1, RAB36, MECP2, IGF1, CKB, RALBP1, AIFM2, RPS4Y1, VPS13D, ZNF66, C5orf34, DUSP16, ZNF225, TC2N, ATOX1, FAM47E, SETD1A, MICALL1, AAK1, ATAD2, PNPLA2, PER1, PLPPR2, GEMIN4, CCDC66, DLX4, TESK1, PLXNA1, CTSB, TIGD2, QTMAN, PCDH12, RHOU, STT3B, PNN

Column: 41467_2018_5608_MOESM6_ESM.xlsx-baseline_CD3pos-Unnamed_2
Caption: cases and non-atopic controls. In activated T cells, we detected substantial differential expression at 1**4**  Supplementary Data 3
Genes (1294): KYAT3, TTYH2, REPS1, MAST4, MAD2L1BP, SLF1, ZNF142, DPH5, MOV10, ANK1, ABCA2, BCL11B, PRRT1, UBR7, ATF7IP2, EPRS1, ZNF227, B3GAT1, PPM1J, PKN2, MEF2D, FIP1L1, USP26, ESCO1, RBM43, RHBDF2, USP6, TMEM150A, FBXO5, SLC46A3, NPM1, FSIP2, PROC, PMF1, FCMR, POU2AF1, PRR29, RNF125, MTUS1, NFIA, BRSK2, TAF1D, THRA, AKR1B15, NAPSA, NAP1L5, SASH3, LMNB1, TRA2B, KLHL9, HCFC1, MLXIP, ZNF382, ATP6V0B, ZNF738, GSPT2, SLC52A2, LRFN3, RNF113A, KCTD5, ANKRD6, ALAS1, STT3B, CFAP107, ADI1, ZNF347, ZFP82, PPP1R21, SBF1, ZNF419, TMEM239, ZMAT1, TMEM129, HDAC1, PYGB, TMPO, KIAA0513, TMEM154, ZNF14, ZNF549, TRA2A, PLD3, RPAP2, ZFP36L1, KDM1B, CDKN2AIP, SGSH, DLX4, CIC, POLD3, DCP2, PIP4P2, WDPCP, ZNF566, TNS3, SPEN, SLC29A3, ZNF726, SV2B, SYPL1, ZBED2, ZNF212, SLC35B2, TARS2, STAT3, SMC3, WHAMM, ANAPC10, USP11, KLHDC7A, ZNF225, BCKDK, RHOB, ANKEF1, CPM, EHBP1L1, ZNF233, WFDC11, DDX46, MICALL1, WHRN, HSPD1, ZNF33A, HYAL2, TRMT10B, PNISR, ZNF506, TMEM161A, PLCE1, APRT, CDIPT, KLF9, IGFLR1, MGAT4B, PSMB4, ZNF682, CEP78, STIMATE, CLN3, MIER2, ZNF486, ZNF18, SPATA31G1, SGPL1, HMGB2, RAB21, HIPK2, POMGNT2, ASF1A, WDR76, B3GAT3, ZNF235, ZSCAN30, YIPF2, PIGT, SMARCA1, KATNBL1, MAP2K4, RABAC1, CRIP1, CKB, PI4K2A, ZBTB8B, ZNF736, MBD2, PSD, RERE, BORCS5, PRRT2, ZNF567, TECPR2, PACS2, IL24, ZNF544, MAP2K3, TRAF1, SLC16A7, ZNF583, TUBB6, ZNF253, TARS3, TSTD1, PNPLA2, SUPT5H, AHI1, ARHGEF1, PLEKHO1, LFNG, TAF9B, ZNF525, FCGBP, ZNF687, AGO2, ZNF229, ITGA5, TADA2A, TIPE2, DHRSX, TMEM147, CEP63, FUZ, SRSF4, TAOK3, CLNK, GLCCI1, PRDM2, PIP5K1C, SLAIN1, PSIP1, LHFPL5, NCLN, FHIP2B, KRABD5, MCAM, RNF20, ZNF587, RBM39, STON2, SLC35G2, EXOC2, SLC16A4, ARMC9, NACC1, XKR9, RTN4, ADAMTSL3, ZNF559, HES2, ZNF665, GEMIN4, CLCN7, NEDD9, ZNF595, ANXA2R, OXSR1, SIPA1L3, ZNF75A, ZNF12, GPR35, TF, PELI3, KDM6B, CAMK2D, SEMA4B, COMT, DNAJC18, ZNF557, MROH1, MAPK3, ATG2A, NIPAL1, EXTL3, HTT, COL6A2, GPR83, TLN1, DEK, BMP2K, BCR, CD226, TMEM170B, TRIM59, NECTIN3, SLBP, SETD1A, DOT1L, RUNX3, TAF1, CCDC59, ZNF274, RNF121, DUSP14, TTF1, COMMD1, CYTH4, TMEM182, VAT1, TCAF1, NIN, BMP1, CBFB, IGF1, C2CD5, UBTD1, TIMD4, ZNF875, ZCCHC8, DHRS13, ZNF724, BTBD19, CCDC57, KRI1, HNRNPH2, TWF1, TC2N, GLMP, ZNF92, LRRC8A, PLCD4, GPR108, ZNF432, LAT, RCE1, ESRP2, CDCP1, ZNF626, PCED1A, PDLIM3, TYSND1, GABPB2, ZMYM1, COLGALT1, PTEN, FRK, THG1L, ZFP41, ZNF814, NECTIN1, MFSD12, MTMR10, LIME1, C5orf34, ZXDC, NUP50, ZNF592, OPLAH, PLEKHF1, SNTB1, SLC25A22, ZEB2, FAM89B, ANO7, TM9SF4, ZNF417, PSAP, TMEM63A, TSKU, LRBA, SPNS1, ZNF747, GLS2, ZNF470, MLLT1, DNAJC21, AP3D1, AAK1, ZNF550, BABAM2, TMEM200B, ZNF616, BMPR2, PPT1, PCDH12, PNRC2, ALDH7A1, FYN, FAM47E, LSR, ODF2, CASKIN2, PABIR2, CYP46A1, KCTD16, HIP1R, PPIG, TBX4, SUPT20H, ZNF180, RAB36, GRAP2, BUD13, CYP2U1, GHDC, CCDC18, C9orf72, MDM4, RBSN, MED24, THEMIS, ZNF607, PPM1N, SDR39U1, TMEM127, TIGD5, ABT1, ARPC5L, TSC2, ZNF285, MYO18A, TRIB2, SREBF2, ZER1, ZNF273, BAZ2A, VAMP3, CARD11, MT1X, IL21R, SLC12A1, REXO2, ACVR1, SKIC2, BRCA1, SCRIB, CEP290, HTRA4, SEC61A1, ABCC1, MPST, EXOC8, MMP24, ACTR6, PCNX3, LHFPL2, ADCK2, PACS1, CCL28, PEX10, KRABD4, UBE2F, PDE4B, ZNF430, RABGGTA, DEDD, PHKB, PTPRE, MVP, NNAT, PPP1R8, POLR3E, SLC18A1, KATNB1, LARP7, ZNF329, PMS1, SLC6A20, MFNG, ZNF766, ZNF638, FAM228B, REEP2, FAM174C, CIITA, WDTC1, RAI1, SELENON, GALE, ASPHD1, HNRNPUL2, TMEM216, TRIM24, PRAG1, CPLX4, DVL3, SIRT2, PAOX, ARID4B, PIP4K2C, MLF2, FASTKD4, ZNF226, KDM5C, ZNF222, TMBIM1, DDX49, LTBP4, PBX2, CD9, MCM3AP, ZDHHC8, UBXN11, ARHGAP12, AAMP, HSP90B1, DPH6, ZNF280D, SFXN3, DCHS1, SLC35A4, XRCC2, C4orf36, ECE1, SMC5, ZNF385A, NCDN, PDE7A, C1orf162, SLC23A2, RETREG1, MYH10, HS1BP3, CTSF, HCLS1, TAF7, FBXO31, ADGRG2, SCLT1, C2CD2, ZNF667, TMUB2, PLOD3, PTP4A2, ZNF649, TPR, TRPM6, TIE1, CEBPZOS, ICE2, TICAM1, ZNF431, ZKSCAN3, RAD50, FABP3, TMEM50B, ENTPD1, FBXO2, PTPN23, GGA3, RESF1, LRP10, DENND10, RAB30, ZNF570, SAMHD1, DRAM1, CATSPERT, ABCA3, FGFR1OP2, SOS1, UBR4, XPNPEP3, ATAD2, TMEM134, ZNF585A, TMF1, TTC9, MYO1D, ZNF850, KBTBD7, TGFBR1, CNTRL, NQO1, DNAJC27, ZKSCAN4, NFYB, RIC8A, SHC4, TES, ZNF669, FUNDC1, ZFP62, TOLLIP, DPH1, RCHY1, PTPN7, SDF4, CBX1, SRP9, EPC1, ARPC1A, STAT5A, ZNF449, MOB2, KMT2D, STMN1, UQCRC1, RALBP1, SMPD1, OMA1, SANBR, HSP90AA1, MOGS, SPAG16, ARHGAP22, PRKAA1, NXF1, TMEM184A, KIAA1328, TMEM219, EIF2S2, LIN28A, PDE3B, ZNF606, FBXL6, ZNF101, WDR91, ZCWPW1, SUSD6, RABGGTB, ARHGAP9, FAAP100, GLYR1, SOX8, FXN, CEP20, SMARCA2, TESK1, SBSPON, VMA21, TESPA1, CAMTA2, PLXNA1, ABI1, EIF4EBP2, ZNF91, GCN1, TBL3, ZNF793, TPH2, ADAM32, RBM12B, ADD3, OGG1, MT-ATP8, NR1H2, SLA, PARP4, ZNF671, KANSL1L, MMP11, BRCC3, ZNF701, NEU4, ZNF619, KDM2A, PLEC, TRMT1, SRD5A3, TMEM94, NOTCH1, HSPB1, ZBTB42, LDLRAD4, GIT1, ADCK5, PPP4R3B, CCDC66, CDV3, ZNF254, EDC4, PLAT, KCNA6, ALDH9A1, ZNF260, TSC22D4, ZNF43, ZBTB40, ZNF66, RPS6KA1, ZSCAN18, TEN1, ZNF230, GDF10, AKT2, MECP2, HNRNPR, CD82, ZNF93, PCED1B, ZNF461, SNX33, QSOX1, NBPF15, STK33, ARMC8, CFAP92, ZNF441, MAP1S, C11orf24, CENPV, JCAD, SLC24A1, ZNF613, MANBA, SIN3B, TERF1, RBL1, CCR3, ZNF28, PLIN3, ZNF90, ITGAX, MBD6, UROD, ICAM2, ATP9B, SPATA2L, ITPKC, ZNF776, SHISA5, ARPC5, VPS9D1, PLCXD3, ARAF, RIPOR1, ELOVL5, SNX10, GNAQ, TTYH3, ZNF530, ZNF829, ASTE1, PPM1F, MT-CO3, CDIP1, IYD, HOXB2, RPS4Y1, PPID, POLI, ZNF182, MYLK3, RIMKLB, ZNF471, PGP, SMYD5, NOMO1, SPTAN1, CHEK2, ZC3H6, P2RX4, TRAPPC3L, DHX37, ZNF44, MPV17, PRPF38B, PCNX4, DPH2, PELP1, MOCS1, DYRK1A, FBXL16, DUSP16, R3HDM4, ZNF134, RANBP6, GALNT10, ARMC2, STX10, SLC12A4, RSRP1, JMJD8, ZNF708, MUC4, KRABD3, TRAPPC13, SCAND1, LLGL2, TMSB4Y, NDUFB11, TATDN3, TRAK1, SGK3, GRN, ZNF138, ZNF568, DNAAF1, ATN1, ARHGEF11, GSR, NEMF, CLCC1, TKTL1, CPAP, QTMAN, GRAMD1A, AP5B1, C4BPA, TM9SF2, NAPEPLD, IGSF9B, GFRA2, ZNF816, CBLB, RGPD2, CALN1, TRIM37, ZNF700, VAC14, DHRS12, LZTS2, ANP32B, ZNF117, ELMO1, DOK4, TMEM184B, COLGALT2, RHOU, NBPF10, ZNF324, HCST, FAM131A, COQ8A, LAMB3, MAPK14, MIPOL1, MED16, WSB1, MTDH, ZACN, FAM3A, BID, DENND1A, ZBED5, CRYBG2, SAMD4B, SRGN, R3HCC1L, G2E3, POLRMT, METTL26, KCTD18, INTS5, PLEK2, SARM1, ZNF420, ZNF699, CD81, SNN, ZNF652, ZFAND4, BRD7, ENTPD6, SLC75A1, RASL11A, SELENOW, GALNT2, RUFY2, SEC14L2, SNX17, ATP13A2, NEDD4, PRCC, PTMA, ZBTB14, WDR13, GAA, TRAM2, ZFPM1, NLGN2, PLCB4, BBS10, ZNF367, SERHL2, OR10AD1, NAGLU, ZNF585B, MBD4, HEATR5A, RGCC, NEBL, ZNF721, UNC119, ZNF678, GPSM1, EDN1, SRSF11, PHF20L1, PHF14, PKN1, IMP4, DHX34, RASGRF2, SRRM2, WDR6, ALG6, ALDH1L1, PPP1R9B, ZNF414, MSH6, PNN, ZNF350, FNTA, ZNF135, ZNF397, ZNF358, ZNF426, C1QTNF3, TNIP3, NHSL3, CAPZA1, FBRSL1, DENND6A, STAU2, TENT5C, CCDC81, GTF3C1, PIBF1, ZNF813, SCOC, ZNF841, SCAI, SMAD9, ZFAND6, HECTD3, TRIP11, IPCEF1, FSBP, ZNF808, MIOS, ZC3H3, ME3, C8orf82, SLC35H1, ACADL, INTU, MLYCD, CENPC, CHID1, TBC1D13, EIF4A2, VPS13D, SBNO2, ZNF404, OSBPL3, SLAMF6, AIFM2, SLC38A12, EIF3A, TEX264, CDC42BPB, BMERB1, PCIF1, EDEM2, HDAC5, TIGD2, CSRNP1, SHKBP1, FXR1, ZBTB17, RFNG, ARID2, HAMP, ATG9A, IP6K1, SRSF10, PMEPA1, ZNF121, ZDHHC18, MT-ND4L, LYPD3, DNLZ, HSPA4L, IFNGR2, SENP7, PYROXD2, PIM3, RFWD3, HMGB1, PCF11, ZNF197, XDH, TFPI, LRP1, ZNF713, NPAS3, RFX2, DEGS1, TM7SF2, MPHOSPH9, MAP2K5, GNG4, TSNAX, ZMYND11, CARD8, PLEKHG4, ZNF518A, ALG3, SLC27A4, ZBTB16, RUSF1, TRIM8, ARMCX4, MXD4, COX6B2, HSD11B1, LEO1, HOMER3, PHF20, ZNF790, HSF1, GADD45B, NFATC3, ZRANB2, TRIM68, ZNF446, GPCPD1, CD6, SLC36A2, ZNF493, YWHAZ, ZSCAN12, ABCC9, SRCAP, DENND11, CXCL16, HCFC1R1, GOLGA8S, PITPNM2, ADH4, TUBE1, HNRNPH3, JAKMIP2, ACKR4, RFFL, ANXA11, STK3, TNK2, SUCO, SLC26A1, ACTN4, CD3G, ZNF675, LPAR6, CUL7, EIF5B, TESMIN, CTSB, USP24, SIGLEC11, CAMK2G, CTNNA1, PPP1R2, ATOX1, GTF2F2, ZNF527, ZNF737, ZNF614, ZNF569, UNC13D, PPM1B, ANKS1A, TBC1D8B, ZBTB35, KTN1, MYC, EPN2, NPAS2, CDADC1, ZCCHC24, NASP, DPP4, MATR3, FAR1, MIDEAS, ZNF845, HIVEP3, ZNF136, LRCH3, ZNF320, SH3BGRL3, TRAPPC2, RHEB, ZNF571, ACTR10, ORAI1, ABCA13, PLEKHM3, TNFRSF1A, ZNF17, TBC1D17, COPE, PCSK2, PTK7, NFE2L2, PEMT, FADS3, RARG, ELAPOR1, MAPKAPK2, MSS51, CD72, GIT2, ZIK1, PER1, TADA3, PREX1, TMEM126B, MED12, POLR2A, NADK2, RPTOR, PPAN-P2RY11, HACL2, ZCCHC14, RPS19, SLC66A1, TIGD7, ZNF681, SHB, ZNF345, ARL6IP6, RAB11FIP5, UBALD1, PRSS23, LRIG2, C19orf12, ANP32A, AKAP13, WDR45, TAGAP, ZNF830, PTPN14, HSPA1A, ARFIP2, DUSP2, SOAT2, GRINA, SLC60A2, CUX2, MLLT3, HP1BP3, ZNF577, ARHGEF5, HTATSF1, MYOM1, ECHS1, IGF1R, MAF1, MOAP1, ZFP28, RSF1, INTS1, MT-ATP6, PPP4C, RNF138, MAP3K11, SLC30A1, ZFP14, APOD, H2AZ2, PLCXD2, SCAP, TTC38, RNF145, SYVN1, CARNS1, PHLDB3, ZNF615, ARHGAP28, RNH1, ARNT, ARHGAP26, TPP1, STXBP1, ZNF529, MLPH, ZNF160, MSL2, GTF2IRD2, PTK2B, ETNK1, ZNF132, SARS2, CCDC112, CCNT2, ARIH2, DLGAP4, FGD5, MBNL1, PRF1, GAS2L1, ZNF578, SSBP2, BCKDHB, CEP135, ZNF416, ZNG1F, BSG, ZBTB3, ACTR2, ZNF773, CALCOCO1, RAB11FIP2, HNRNPD, MAN1B1, ITPR2, SMC6, RNF123, ZNF677, ZNF528, HLA-DQA1, B4GALT3, ITGA3, ZNF140, SASH1, AGAP3, CLDND1, SLC39A13, MAN2B1, ULK1, WDR75, MMD, CD7, WDR44, PRKX, SLC2A5, C8orf58, RCBTB2, SALL2, WDR83OS, SLC29A4, LY6E, KAT2B, CCDC122, ZNF211, SPG21, ZNF256, SHARPIN, ZNF674, ADGRL1, HNRNPA2B1, SLC45A4, ZBED8L, FLNA, ZNF548, WNT7A, ARMCX3, SCARB2, NFATC1, UBA5, ZNF551, SACK1H, BRD4, APBB1, MTO1, ZNF257, UGP2, TMEM86A, SENP6, SIDT2, OGFRL1, PPP1R12A, DVL2, PRKAA2, EDRF1, ZNF304, FOXP4, POU5F2, CD52, MYCBP, TMEM25, KCNC4, ELOB, CEP152, HNRNPC, BICRA, ATP2A2, CES3, YTHDC1, VHL, KCNJ6, AGFG2, P2RX7, ZNF789, RBMX2, ZNF480, C12orf57, ADGRG1, CD320, ZNF383, FASLG, ZNF823, GCNT4, ASXL2, RCN2, PTOV1, ITPRIPL2, GNB2, NUP188, TAF15, CFAP54, ASTN2, ZNF765, ZNF22, NIBAN1, KCNE4, RBM19, KIF3A, SMG6, GNS, ARMH1, PKM, RAB37, ZFP30, MEN1, PWWP2A, SYNE1, PRKACB, RAD23A, VSIR, CHPF2, ZNF84, TNFAIP1
